Paper: PMC4102513
Gene lists read by software from the paper's tables and supplementary files (Rummagene). Names were converted to human gene symbols, whatever the organism studied; row order is not kept.

Column: pone.0102605.s001.xls-Primers_and_probes-Unnamed_0
Caption: Probe Library from Roche (www.universalprobelibrary.com). Primers and probes for each gene are listed in **Table S1**  Primers and probes for each gene listed in this study.(XLS)  Click here for additional data file
Genes (13): CCL5, CD274, CTLA4, CXCL10, IFI27, IFIT1, IL10, IRF7, ISG15, LGALS9, OASL, PDCD1, RIGI

Column: pone.0102605.s001.xls-Primers_and_probes-Unnamed_2
Genes (13): CD274, CXCL10, HAVCR2, IFI27, IFIT1, IL10, IRF7, ISG15, LGALS9, OASL, PDCD1, RIGI, RPS9
